Paper: PMC7668614 (part 5 of 7)
Gene lists read by software from the paper's tables and supplementary files (Rummagene). Names were converted to human gene symbols, whatever the organism studied; row order is not kept.

Column: pone.0242384.s068.xlsx-S11-Lu-435-to-1oT_Up_DN-Gene_Symbol
Caption: Comprehensive information for transcriptomics across all metastatic cell lines including linear fold changes relative to the primary tumors.(XLSX)  Click here for additional data file
Genes (2330): A4GNT AADAC AADAT AAMDC AARSD1 AASDHPPT ABCA12 ABCA3 ABCA5 ABCA6 ABCB11 ABCC10 ABCG1 ABCG2 ABHD16B ACAP1 ACAT2 ACBD7 ACOT2 ACOT4 ACP7 ACSL6 ACTA2 ACTMAP ACTN1 ACTRT3 ADA ADAM11 ADAM17 ADAM23 ADAM28 ADAMTS1 ADAMTS12 ADAMTS16 ADAMTS5 ADAMTS6 ADAMTS9 ADAT1 ADD2 ADGRA2 ADGRG1 ADGRG6 ADGRL3 ADGRV1 ADHFE1 ADK ADPRM ADTRP AEN AFAP1L1 AFF3 AFG3L2 AGBL2 AGBL4 AGBL5 AGMO AGO3 AIF1L AJM1 AK9 AKAP5 AKAP6 AKNAD1 AKTIP ALCAM ALDH1L1 ALDH5A1 ALDH7A1 ALG11 ALKBH8 ALMS1 ALOX15B ALOXE3 ALPK3 ALS2CL ALX3 AMDHD1 AMIGO1 AMN AMOT AMPD2 AMPH AMZ1 ANAPC13 ANK3 ANKDD1A ANKFN1 ANKMY2 ANKRD12 ANKRD18A ANKRD18B ANKRD2 ANKRD22 ANKRD30B ANKRD34A ANKRD36 ANKRD36C ANKRD45 ANKRD50 ANKRD61 ANKRD63 ANO2 ANO5 ANTKMT ANXA2 ANXA2R ANXA6 AOX1 AP1M1 AP1M2 AP4B1 APBA1 APBB1IP APBB3 APC APEH APH1B APOBEC3B APOBEC3C APOBEC3D APOBEC3F APOBEC3G APOBR APOD APOE APOM AQP3 AQP6 ARAP1 ARAP3 ARCN1 AREG ARG2 ARHGAP10 ARHGAP11B ARHGAP22 ARHGAP29 ARHGAP30 ARHGAP32 ARHGAP40 ARHGAP6 ARHGAP9 ARHGDIA ARHGEF1 ARHGEF12 ARHGEF26 ARHGEF28 ARHGEF35 ARHGEF39 ARID3A ARID3B ARID5B ARL10 ARMH4 ARPIN-AP3S2 ARPP21 ARSG ART3 ARVCF ASGR1 ASIC1 ASPHD2 ASPNAT ASPSCR1 ASRGL1 ASS1 ASTE1 ASTN1 ATAD3A ATIC ATM ATOH8 ATP13A4 ATP1A3 ATP5MF-PTCD1 ATP6V0A4 ATP6V1B1 ATP6V1B2 ATP6V1G2 ATP7B AUP1 AZGP1 B3GALT4 B3GALT6 B3GNT3 B3GNT9 B4GALNT1 B4GALT6 BACH1 BARX2 BATF2 BBS4 BCHE BCL11A BCL2A1 BCL9L BCOR BDNF BEND4 BEND5 BEST3 BEST4 BFSP1 BHMT2 BICC1 BIRC2 BIRC3 BIVM BKGD BMAL1 BMERB1 BMF BMP2 BMP2K BMP6 BMP7 BMP8A BMP8B BMPER BORCS6 BRD4 BRSK1 BRSK2 BSN BTBD8 BTG2 BTNL9 BUB1B-PAK6 BUD13 C10orf67 C11orf65 C12orf57 C12orf75 C15orf62 C16orf46 C17orf58 C19orf44 C1GALT1C1L C1QTNF5 C1orf115 C1orf116 C1orf74 C21orf140 C21orf58 C21orf91 C2orf68 C2orf72 C2orf78 C2orf81 C3 C3AR1 C3orf70 C4A C4B C4orf36 C5orf46 C5orf63 C6orf132 C6orf141 C7orf57 C8orf34 C8orf48 CA8 CABLES1 CACHD1 CACNA1S CACNB1 CACNG7 CAD CADM1 CALB1 CALHM5 CAMK2B CAMK4 CAMKMT CAPN11 CAPN14 CAPN5 CARD16 CARD6 CASKIN2 CASP1 CASP4 CASTOR1 CATSPER2 CATSPER3 CATSPERQ CAVIN1 CAVIN2 CBL CC2D1B CCDC102B CCDC112 CCDC121 CCDC136 CCDC15 CCDC169 CCDC17 CCDC171 CCDC18 CCDC198 CCDC25 CCDC32 CCDC39 CCDC61 CCDC78 CCDC80 CCDC82 CCDC85A CCDC9B CCL2 CCN5 CCNA1 CCNB3 CCND2 CCNH CCNI2 CCNL2 CCNO CCP110 CCR10 CCR2 CCR7 CCT7 CD109 CD14 CD177 CD22 CD274 CD28 CD33 CD68 CD72 CD74 CD83 CD96 CDC20 CDC42EP2 CDC42EP5 CDC50B CDCA7L CDH18 CDH4 CDIN1 CDK11A CDK18 CDK6 CDKL2 CDKN1A CDKN1C CDKN2D CEMIP2 CEMP1 CENATAC CEP126 CEP131 CEP192 CEP295 CEP63 CERS1 CERS4 CES3 CES4A CFAP251 CFAP263 CFAP45 CFAP53 CFH CGB7 CGN CHAMP1 CHD3 CHEK1 CHMP1B CHMP7 CHRFAM7A CHRM3 CHRNA5 CHRNB1 CHST4 CHST7 CHST9 CHSY3 CKMT1A CLDN1 CLDN14 CLDN16 CLIC5 CLIP4 CLK4 CLMB CLUL1 CMKLR1 CMTR2 CNBD2 CNDP2 CNGA1 CNIH2 CNN1 CNN3 CNPY4 CNTN1 CNTN4 CNTN5 CNTNAP1 CNTNAP3 CNTNAP3B COASY COBLL1 COG1 COL11A1 COL12A1 COL19A1 COL5A2 COL8A1 COLEC10 COLEC12 COPB1 COPZ2 COQ5 CORO1A CORO7 COX7B2 CPA3 CPA4 CPA6 CPEB1 CPEB3 CPEB4 CPED1 CPNE5 CPPED1 CPSF3 CREB5 CREBRF CRHBP CRIM1 CRISP3 CRISPLD2 CRTC1 CRYBB2 CRYBG2 CRYL1 CRYM CSAG1 CSDC2 CSF2RB CSF3 CSKMT CSMD1 CSMD3 CSNK2A3 CSPG4 CSRP1 CST7 CTF1 CTH CTHRC1 CTNNA2 CTNND2 CTSC CTSV CTSW CTTNBP2NL CUL7 CWF19L2 CXCL1 CXCL3 CXCL5 CXCL8 CXCR4 CYB5R2 CYBB CYFIP2 CYGB CYLD CYP11A1 CYP1A1 CYP24A1 CYP26B1 CYP2J2 CYP4X1 CYS1 CYSTM1 D2HGDH DAB1 DAB2 DAB2IP DACH1 DACT3 DAP DAPP1 DAW1 DAXX DBH DBNDD2 DCAF11 DCAF8L1 DCAF8L2 DCDC2 DCLK1 DCN DCPS DCT DCTN1 DCXR DDIT4L DDX10 DDX25 DDX60L DEF6 DEFB103A DEFB103B DELE1 DENND1C DENND2A DENND2C DENND4A DEPDC7 DEPP1 DERL3 DGKH DHCR24 DHCR7 DHDDS DHH DHRS1 DHRS11 DHRS12 DHRS13 DHRS2 DHRS4L2 DHRS9 DHX29 DIAPH3 DIS3L DISP2 DIXDC1 DKK1 DLG2 DLK2 DLL4 DLX4 DMBT1 DMC1 DMD DMKN DMRT2 DNAAF19 DNAH3 DNAH6 DNAJA4 DNAJC18 DNAJC28 DNAJC6 DNAL1 DNER DNHD1 DNPH1 DOCK10 DOCK4 DOCK8 DOK1 DORIP1 DPAGT1 DPF1 DPF3 DPY19L2 DPYD DQX1 DRAM1 DRC4 DSCAM DSP DST DTX4 DUSP1 DUSP11 DUSP15 DUSP2 DUSP26 DUXA DYNAP DYNC2H1 DYRK3 DYSF DZIP1 DZIP3 EAF2 EBF3 EBI3 ECI2 ECT2L EDARADD EDN1 EDNRB EFEMP2 EFNA1 EGFR EGR1 EGR4 EIF2B2 EIF4A2 ELL ELL3 ELMOD1 ELMOD3 ELOVL3 EMB EMC10 EME2 EMILIN2 EML1 EML2 EML5 ENC1 ENDOV ENG ENGASE ENO3 ENOSF1 ENOX1 ENPP2 ENPP4 ENPP5 ENTREP1 EPB41L3 EPHA10 EPHA5 EPHA6 EPHB1 EPHX2 ERBIN ERCC1 ERCC5 ERCC6 ERCC6L2 EREG ERI1 ERLN ERVV-2 ESAM ESCO1 ESD ESM1 ESYT3 ETAA1 ETS1 ETS2 EVA1A EVA1C EVI2A EVI2B EVL EXO5 EXOC2 EXOC6B EXPH5 EXTL2 EXTL3 EZH1 F12 F2RL2 FADS1 FADS2 FADS3 FAHD2B FAM111A FAM117A FAM133A FAM149A FAM161A FAM161B FAM167B FAM169A FAM219B FAM24B FAM3B FAM78A FAM81A FAM8A1 FANCE FARP1 FAS FASN FAT1 FAT3 FBF1 FBLN1 FBLN5 FBP1 FBXL16 FBXL7 FBXO10 FBXO4 FBXW9 FCGRT FCMR FDFT1 FDXACB1 FDXR FER FER1L6 FERMT3 FEZF1 FGD2 FGF12 FGF13 FGF5 FGF9 FGFBP3 FGFR4 FHL1 FIBCD1 FIG4 FILIP1L FKBP10 FKBP11 FKBP1B FKBP3 FKBP5 FKBPL FLII FLT1 FMC1-LUC7L2 FMN2 FMOD FNBP1L FNDC10 FNDC4 FOLR1 FOXA1 FOXA3 FOXP3 FRAT1 FREM2 FRG2C FRMD3 FRMD6 FRMPD3 FRMPD4 FRY FSCN1 FSD2 FST FSTL5 FUCA1 FUT1 FXYD5 FYB1 FZD2 GABBR2 GABRA2 GABRG1 GADD45A GADD45GIP1 GAL3ST3 GALC GALK2 GALNT13 GALNT14 GALNT16 GAREM1 GARIN1A GART GASK1A GATA2 GATB GBP3 GBP5 GCAT GCFC2 GCH1 GCKR GCM2 GCNA GCSAM GDAP1 GDF1 GDF9 GDPD1 GDPGP1 GFPT1 GFRA1 GGT7 GHR GINS4 GIPR GJA3 GJB3 GK5 GKN2 GLB1L GLB1L3 GLI3 GLIPR2 GLRX GLUD2 GMNC GMPR2 GNA13 GNAL GNB3 GNG12 GNG7 GNL1 GNL2 GNMT GNPTG GOLGA8F GOLGA8G GOLGA8N GOLGA8Q GOLGA8R GOLGA8T GPANK1 GPATCH2L GPLD1 GPM6B GPN1 GPR135 GPR141 GPR15 GPR156 GPR158 GPR162 GPR180 GPR4 GPRC5A GPRIN3 GPSM3 GRAMD1B GRAMD1C GREB1L GRHL1 GRIK1 GRIN3A GRK5 GRM5 GRM8 GSDMC GSDME GSG1 GSK3B GSTA4 GSTM4 GTF3A GUCY1B1 GYPC GZMA H1-0 H1-10 H1-2 H2AC11 H2AC12 H2AC17 H2AC18 H2AC19 H2AC6 H2BC11 H2BC12 H2BC13 H2BC15 H2BC17 H2BC18 H2BC21 H2BC5 H3-3B H3-5 H3-7 H3C10 H3C12 H3C13 H4C12 H4C16 H4C8 H4C9 HAND1 HAO1 HAS2 HAS3 HAUS4 HBEGF HCFC1R1 HCLS1 HCN4 HDAC9 HDDC3 HDGFL3 HDX HEATR6 HECW1 HECW2 HERPUD1 HES2 HES6 HEY2 HEYL HID1 HINFP HK2 HLA-B HLA-DMB HLA-DOA HLA-DPA1 HLA-DPB1 HLA-DQB1 HLA-DRA HLA-DRB1 HLA-DRB3 HLA-DRB4 HLA-DRB5 HLA-E HLCS HLF HLX HMCES HMGCR HMGCS1 HNRNPA1L2 HOMER2 HOMER3 HOOK2 HOOK3 HOXB7 HOXB9 HOXC5 HOXC6 HRCT1 HS3ST3B1 HSD17B2 HSD17B8 HSPA12A HSPA1A HSPA2 HTATIP2 HTRA2 HYAL1 HYDIN HYLS1 HYOU1 ICAM2 ICAM4 ICAM5 ICE1 ID4 IDH2 IDI1 IDI2 IER2 IFFO1 IFI6 IFT172 IFT46 IFT88 IGFBP3 IGFBP5 IGFBP7 IGFBPL1 IGLL1 IGSF1 IGSF3 IGSF9 IGSF9B IKZF2 IKZF3 IL11 IL13RA2 IL18R1 IL1A IL1RAP IL23A IL24 IL27RA IL2RB IL2RG IL31RA IL32 IL33R IL4I1 IL6R IL7 IL7R IMPACT IMPG2 INAVA INCA1 ING2 INHA INKA2 INO80B INPP4B INSIG1 INSYN2B INTS11 IPO4 IQCJ-SCHIP1 IQGAP2 IQUB IRF7 IRF9 IRGM ITGA3 ITIH5 ITSN1 IVD JAKMIP2 JMJD7 JPH1 JPH2 JRKL KALRN KBTBD11 KBTBD7 KBTBD8 KCMF1 KCNA6 KCNC4 KCNE5 KCNH8 KCNJ12 KCNN2 KCNN3 KCNN4 KCNQ3 KCNS1 KCNU1 KCTD12 KCTD14 KCTD16 KCTD19 KCTD4 KDELR3 KDM1B KIAA0586 KIAA1755 KIF21B KIF3A KIF6 KIRREL3 KISS1 KITLG KLF12 KLF15 KLF17 KLF6 KLHDC1 KLHL15 KLHL25 KLHL29 KPRP KRABD2 KRT15 KRT19 KRT33B KRT34 KRT79 KRTAP2-1 KRTAP2-3 KRTAP4-8 KYAT3 L1CAM L3MBTL3 LACC1 LAMA1 LAMB4 LAMP3 LANCL2 LANCL3 LARGE1 LARGE2 LAT2 LAYN LBHD1 LBX2 LCN10 LCP1 LCP2 LDHD LDLRAD4 LDOC1 LENG9 LGALS9 LGALS9B LGALS9C LHFPL5 LILRB3 LIMCH1 LIMD2 LIN52 LINC02210-CRHR1 LIPE LIPG LIPH LLGL1 LMO2 LMO3 LOC102724197 LOC389831 LONRF1 LOX LOXL1 LOXL3 LPAR1 LPAR3 LPAR5 LPIN1 LPL LPXN LRAT LRATD1 LRATD2 LRCH1 LRCH2 LRFN4 LRRC2 LRRC20 LRRC28 LRRC39 LRRC49 LRRC63 LRRC70 LRRC8D LRRIQ3 LRRN4 LRTOMT LSAMP LSR LSS LST1 LTB4R2 LTBP1 LURAP1L LY6K LY75-CD302 LYPD1 LYPD3 LYPD6B LYRM9 LZTR1 LZTS3 MACF1 MACIR MACROD1 MAGEA11 MAGEA12 MAGEB1 MAGEB2 MAGEC1 MAK MAMDC2 MAML2 MAML3 MAN1C1 MANEAL MANSC4 MAOA MAP1A MAP3K7CL MAP9 MAPDA MAPK11 MAPKBP1 MAPRE2 MAPT MARK1 MAT2A MATN2 MATN3 MB21D2 MBLAC2 MCAM MCC MCIDAS MCOLN2 MCPH1 MCRIP1 MDP1 MED12L MED17 MEF2C MEGF10 MEGF11 MEI1 MEI4 MEIOC MEIS1 MEIS2 METRN METTL22 METTL23 MFSD2A MGAT5B MGLL MIB1 MICALL1 MIF4GD MIMS2 MINDY4 MKRN3 MLANA MLKL MLLT11 MMACHC MMP1 MMP10 MMP11 MMP12 MMP13 MMP19 MMP25 MMP3 MMP8 MMP9 MMRN2 MNS1 MNX1 MOB3C MOCS1 MOGS MORN1 MPI MPP2 MPP4 MPPE1 MPV17L MPZ MPZL2 MRGPRX4 MRNIP MRPL10 MRPL39 MRPL53 MS4A10 MSANTD4 MSH4 MSI2 MSLN MSMO1 MSMP MSR1 MSRA MSX2 MT1E MT1X MT2A MTCL3 MTG1 MTMR10 MTMR2 MTMR6 MTMR8 MTMR9 MTNAP1 MTTP MUSK MVD MYBPC1 MYCT1 MYEF2 MYH10 MYLIP MYO18A MYO1D MYO7B MYOM1 MYOM2 MYORG MYPN MYRF MYZAP N4BP3 NAALAD2 NALF1 NANOS1 NANS NAP1L2 NAP1L3 NAP1L5 NAPG NAPRT NAV3 NBPF12 NBPF15 NBR1 NCALD NCEH1 NCKAP1L NCKAP5 NCMAP NDP NDRG2 NDRG4 NECTIN3 NEDD4 NEDD4L NEGR1 NEK11 NEK8 NEMP2 NEO1 NETO2 NEU3 NEURL1B NEURL2 NF2 NFATC4 NFIB NFKBIE NFRKB NGFR NHERF1 NIPAL1 NKAPD1 NKX2-1 NKX3-1 NKX6-1 NLE1 NLGN4X NLK NLN NLRP10 NLRP3 NLRX1 NMD3 NME9 NOD2 NOG NOL4L NOTCH4 NOX4 NOXRED1 NPAT NPL NPM1 NPTXR NPY1R NR1H3 NR2F1 NR3C2 NR4A2 NR5A2 NRCAM NRG2 NRGN NRIP1 NRIP2 NRK NRXN3 NSRP1 NSUN4 NT5C NTM NTNG2 NUDT16 NUDT22 NUDT7 NUPR2 NWD1 NXPH3 NYNRIN OAF OBSCN OCEL1 OCLN ODAD1 ODAD2 ODAD4 ODC1 OGDH OLAH OLFM2 OLFML1 OLFML3 ONECUT1 ONECUT2 OPRM1 OR11H7 OR2A1 OR2AG2 OR51E2 OSBPL1A OSBPL3 OSCAR OSTF1 OTOA OTUD7A OTX1 OXCT1 OXCT2 P2RX4 P2RY1 P2RY12 P3H3 P3H4 PAEP PAFAH1B2 PAIP2B PAK6 PALM2AKAP2 PANK3 PANK4 PANO1 PANX1 PAOX PAPOLG PAPPA PAPSS2 PARD6A PARM1 PARP8 PATZ1 PBLD PCCA PCDH10 PCDH12 PCDH15 PCDH18 PCDHA1 PCDHA11 PCDHA12 PCDHA13 PCDHA7 PCDHAC1 PCDHB10 PCDHB11 PCDHB12 PCDHB13 PCDHB15 PCDHB2 PCDHB3 PCDHB4 PCDHB5 PCDHB6 PCDHB8 PCDHB9 PCDHGA3 PCDHGA5 PCDHGA9 PCDHGB3 PCDHGB6 PCDHGB7 PCDHGC3 PCSK5 PCSK9 PCYT2 PDE1C PDE2A PDE4B PDE4D PDE4DIP PDE8B PDGFB PDGFD PDLIM2 PDLIM3 PDPN PDZD2 PDZK1IP1 PEAK1 PEAR1 PEG10 PELI1 PER1 PEX10 PEX6 PGBD4 PGF PGM2L1 PGM5 PGPEP1 PGS1 PHACTR1 PHC1 PHETA1 PHF7 PHLDB1 PHLDB2 PHYKPL PIBF1 PIERCE2 PIEZO2 PIGF PIGV PIH1D2 PIK3AP1 PIK3CD PIK3CG PIK3IP1 PINLYP PIPOX PITPNC1 PKIA PKNOX2 PLA2G4C PLA2G4D PLAAT1 PLAC8 PLCB4 PLCD1 PLCL1 PLCXD1 PLCXD2 PLCXD3 PLD1 PLEKHG4 PLEKHG5 PLEKHH2 PLEKHN1 PLEKHO2 PLEKHS1 PLGRKT PLK3 PLP1 PLPBP PLPP5 PLPPR5 PLSCR3 PLXDC1 PLXDC2 PLXNB1 PMEL PNP PNPLA7 POGLUT1 POLE4 POLG POLH POLI POLM POLR3D POLR3G POU3F2 PPARA PPARD PPFIA2 PPFIA3 PPFIBP2 PPM1J PPP1R13B PPP1R14C PPP1R3B PPP2R1B PPP2R2C PPP2R3C PPP3CC PPP4R1 PPP4R3C PPT1 PPT2 PRDM1 PRDM11 PRDM5 PRDM9 PREPL PREX1 PRH1-TAS2R14 PRIMPOL PRKAR1A PRKAR2B PRKCG PRKCQ PRKCZ PRKG1 PRKN PRMT2 PRMT5 PROSER3 PROX1 PROZ PRPF38A PRR16 PRSS12 PRSS16 PRSS3 PRXL2B PSD4 PSMC5 PSPN PSTK PSTPIP2 PTCHD1 PTGER1 PTGER4 PTGES3L-AARSD1 PTGFR PTGFRN PTGS1 PTGS2 PTK7 PTN PTPN2 PTPN22 PTPRN2 PTPRQ PTRH1 PTX3 PURA PUS10 PXYLP1 PYCR1 QTGAL R3HCC1 RAB11FIP1 RAB11FIP5 RAB15 RAB26 RAB33A RAB38 RAB39A RAB3IL1 RAB44 RAB6D RABGGTB RAC3 RAD50 RAP1GAP RAP1GAP2 RAPGEF3 RAPH1 RARB RASA2 RASD1 RASEF RASGRF1 RASSF10 RASSF2 RASSF5 RBBP8 RBFA RBM11 RBM24 RBM26 RBM38 RBM7 RBPMS RCAN1 RCAN2 RCN3 RDX RECQL5 REEP1 REEP2 RELL2 RELN RETREG1 RETSAT REXO2 REXO5 RFLNB RFPL4A RFPL4AL1 RGCC RGMB RGPD4 RGS14 RGS16 RGS7 RHD RHEX RHOBTB2 RHOJ RIC3 RIGI RIMBP3 RIMBP3B RIMKLB RIMS1 RIMS2 RING1 RINL RIOK2 RIOK3 RIPK3 RIPOR1 RNASEL RND2 RNF13 RNF138 RNF144B RNF150 RNF169 RNF180 RNF182 RNF214 RNF25 RNF26 RNF39 RNMT ROBO2 ROBO3 ROBO4 ROCK1 ROCK2 ROGDI ROPN1L RORA RPGRIP1 RPP40 RPS10-NUDT3 RPS6KA5 RPS6KA6 RPUSD4 RRH RRM2 RSAD1 RSF1 RSKR RSPO3 RSRP1 RTKN RTKN2 RTN1 RWDD2B RYR2 S1PR1 S1PR2 S1PR5 SACK1A SACK1B SACK1G SACS SALL2 SAMD13 SAMD4A SAMD5 SAMD9 SAMSN1 SARDH SATB1 SC5D SCAND3 SCARF1 SCARF2 SCEL SCG2 SCN9A SCNN1D SCPEP1 SCRN2 SDC1 SDK1 SDK2 SEC14L1 SEC14L2 SEC14L4 SEC14L6 SEC16B SEC24D SEH1L SELPLG SEMA3A SEMA3D SEMA3E SEMA3F SEMA3G SEMA4F SEMA4G SEMA5A SEMA6A SENP7 SERF1B SERINC4 SERPINA5 SERPINB2 SERPINB7 SERPIND1 SERPINE2 SERPING1 SERPINI1 SETBP1 SETD6 SETDB2-PHF11 SF3A3 SFI1 SFN SFXN2 SGCG SGK3 SGTB SH2D1B SH2D2A SH2D3C SH2D5 SH3PXD2B SH3TC1 SHANK1 SHE SHH SHISA2 SHMT1 SIDT1 SIGLEC15 SIK2 SIKE1 SIM2 SIPA1L2 SIRPB1 SIRPG SIX3 SKAP1 SLC10A7 SLC12A5 SLC15A2 SLC16A10 SLC16A14 SLC19A3 SLC1A4 SLC22A15 SLC22A23 SLC25A19 SLC25A27 SLC25A42 SLC25A52 SLC27A1 SLC27A2 SLC27A5 SLC28A3 SLC2A11 SLC2A4 SLC2A6 SLC30A3 SLC30A4 SLC33A2 SLC35E2B SLC35F2 SLC36A1 SLC41A3 SLC43A1 SLC47A2 SLC4A3 SLC51A SLC52A3 SLC5A12 SLC5A4 SLC5A6 SLC60A1 SLC66A3 SLC6A20 SLC6A4 SLC7A11 SLC8A1 SLC9A2 SLC9A9 SLCO1B3 SLCO4C1 SLFN11 SLFN12L SLFN5 SLIT2 SLITRK1 SLITRK6 SMAP2 SMC5 SMIM19 SMIM24 SMIM31 SMPD3 SMTN SMYD5 SNAI1 SNAI3 SNAPC1 SNAPC2 SNCAIP SNX10 SNX20 SNX24 SNX29 SOBP SOCS2 SOCS5 SORBS1 SORCS3 SOWAHC SOX15 SOX2 SOX6 SOX9 SP100 SP110 SP140 SP140L SP4 SP6 SPA17 SPAG8 SPANXA1 SPANXB1 SPANXC SPANXD SPATA24 SPATA2L SPATA31H1 SPATA32 SPATA4 SPATA6 SPDYE2 SPDYE6 SPHK1 SPIB SPIRE1 SPMIP4 SPN SPOCK1 SPR SPRED3 SPRY2 SPTBN2 SPTBN5 SPTLC2 SQLE SRBD1 SRCIN1 SREBF2 SRFBP1 SRGAP3 SRGN SRR SRSF8 SS18 SSBP3 SSC5D SSR3 SSX1 SSX2B SSX5 SSX7 ST20-MTHFS ST6GALNAC2 ST6GALNAC3 ST6GALNAC5 STAG1 STAMBP STARD13 STARD4 STARD9 STAT4 STIL STK4 STN1 STOM STOX2 STRIP1 STX11 STX1B STXBP6 SUCLG2 SUGCT SULT1B1 SULT1C2 SUMF2 SUPT3H SUSD5 SV2B SVEP1 SVOP SYCP2L SYDE1 SYDE2 SYNE1 SYNGAP1 SYNGR1 SYNGR3 SYNJ1 SYNJ2BP-COX16 SYNPO SYNPO2 SYPL2 SYT1 SYT11 SYT16 SYT9 SYTL3 TAB1 TACC1 TADA2A TAF13 TAF1B TAF1D TAF4B TAF7 TAFA2 TAGLN TAGLN3 TAL1 TBC1D22B TBC1D30 TBC1D4 TBKBP1 TBL3 TBX20 TBX4 TC2N TCF4 TCIM TCN1 TCP10L TDRD6 TDRKH TEAD4 TECTA TEF TELO2 TENM1 TENM2 TENM3 TENM4 TENT5B TERT TET3 TEX12 TEX14 TFAP2A TFAP2C TFCP2L1 TGFB1 TGFBI TGFBR3L TGIF2LX THBD THBS2 THG1L THOC1 THOC5 THOC6 THRA THSD4 THTPA THY1 TIE1 TINF2 TIPIN TJP2 TKFC TLCD1 TLCD2 TLCD3B TLCD4-RWDD3 TLCD5 TLDC2 TLE2 TLE4 TLL1 TLN2 TLR10 TLR4 TLR6 TM6SF1 TM7SF2 TMC6 TMC8 TMCC1 TMCO6 TMED7-TICAM2 TMEFF1 TMEM106A TMEM107 TMEM108 TMEM123 TMEM143 TMEM154 TMEM170B TMEM171 TMEM182 TMEM213 TMEM220 TMEM225B TMEM236 TMEM40 TMEM47 TMEM53 TMEM71 TMEM80 TMEM86A TMEM8B TMEM97 TMEM98 TMOD1 TMOD4 TMPRSS2 TMPRSS5 TNC TNFAIP3 TNFRSF10A TNFRSF10C TNFRSF10D TNFRSF11B TNFRSF13C TNFRSF1B TNFRSF25 TNFRSF6B TNFRSF9 TNFSF14 TNFSF15 TNIP3 TNRC6C TNS1 TOE1 TOP6BL TOX TP53I3 TP53TG3D TP73 TPH1 TPK1 TPP2 TPRG1L TPTE TRAF6 TRAF7 TRAPPC4 TRAPPC6A TRHDE TRIB3 TRIM22 TRIM27 TRIM35 TRIM45 TRIM48 TRIM49C TRIM5 TRIM58 TRIM59 TRIM6-TRIM34 TRIM65 TRIM66 TRIM7 TRIM71 TRIM9 TRIML2 TRIP11 TRMT1 TRNP1 TRPC3 TRPC6 TRPV2 TRPV4 TSC22D2 TSLIG3A TSPAN10 TSPAN13 TSPAN14 TSPAN33 TSPYL5 TTC14 TTC31 TTC4 TTI2 TTLL11 TTLL3 TTLL5 TTLL6 TTN TUB TUBAL3 TUBB2B TUBB6 TUBG2 TXK TXNRD3 TYMS U2AF1 UBE4A UBL3 UBR1 UCHL3 UCP2 UGT2B7 ULK2 ULK3 UNC13A UNC13D UPF3A USE1 USP11 USP2 USP25 USP32 USP44 VAMP1 VARS1 VASH2 VCX VDR VEPH1 VGLL3 VIM VPS11 VPS26C VPS51 VSIG2 VSNL1 VSTM1 VSTM5 VWDE VXN WASF3 WDFY2 WDR17 WDR35 WDR41 WDR46 WDR54 WDR83 WFS1 WIPI1 WNK4 WNT10A WNT11 WNT2B WNT5A WRAP73 XK XKR6 XKRX XRRA1 YBEY YES1 ZBED2 ZBED3 ZBTB25 ZBTB3 ZBTB38 ZC3H12C ZC3H13 ZDHHC21 ZDHHC22 ZDHHC23 ZEB1 ZFAND4 ZFHX4 ZFP28 ZFP36 ZFP62 ZFP69 ZFP69B ZFPM2 ZFYVE1 ZFYVE19 ZHX2 ZKSCAN8 ZMAT3 ZMAT4 ZMYND12 ZNF10 ZNF121 ZNF134 ZNF136 ZNF154 ZNF165 ZNF18 ZNF221 ZNF235 ZNF24 ZNF257 ZNF274 ZNF300 ZNF302 ZNF311 ZNF324 ZNF354A ZNF365 ZNF391 ZNF397 ZNF418 ZNF429 ZNF438 ZNF439 ZNF442 ZNF460 ZNF483 ZNF490 ZNF491 ZNF492 ZNF503 ZNF510 ZNF512 ZNF521 ZNF559 ZNF563 ZNF568 ZNF570 ZNF571 ZNF572 ZNF575 ZNF583 ZNF592 ZNF599 ZNF615 ZNF620 ZNF625 ZNF641 ZNF644 ZNF658 ZNF660 ZNF665 ZNF675 ZNF676 ZNF681 ZNF697 ZNF699 ZNF70 ZNF716 ZNF726 ZNF765-ZNF761 ZNF784 ZNF790 ZNF791 ZNF799 ZNF80 ZNF804A ZNF805 ZNF816 ZNF829 ZNF831 ZNF846 ZNF850 ZNF879 ZNF888 ZNF891 ZNF98 ZNHIT2 ZPLD1 ZPR1 ZRANB2 ZSCAN12 ZSCAN26 ZSCAN30 ZSCAN31
